Paper: PMC2605252
Gene lists read by software from the paper's tables and supplementary files (Rummagene). Names were converted to human gene symbols, whatever the organism studied; row order is not kept.

Column: pone.0004076.s024.xls-Plan1-Unnamed_3
Caption: tumor suppressors. A complete list of genes found in low-entropy regions is available in **Table S2**  Genes within low-entropy regions(0.05 MB XLS)  Click here for additional data file
Genes (141): AASDH, ABI2, ACOT7, ACTR3B, AGAP2, AJAP1, ALCAM, ARHGAP9, ARHGEF25, ARL9, ASIC2, ATAD1, ATP23, ATP2B4, AVIL, B4GALNT1, BMPR2, CAMTA1, CARF, CDK4, CDKN2A, CDKN2B, CDKN2C, CEP135, CHD5, CHIC2, CLOCK, CNTN2, CPM, CPSF6, CRACD, CSMD3, CTDSP2, CYP20A1, CYP27B1, DCTN2, DDIT3, DMRTA1, DTX3, EEF1AKMT3, EGFR, ELAVL2, ETNK2, EXOC1, FAF1, FAM117B, FIP1L1, FKBP9, FOCAD, GLI1, GOLT1A, GPR153, GSX2, HACD4, HES3, ICA1L, ICMT, IFNA1, IFNA10, IFNA13, IFNA14, IFNA16, IFNA17, IFNA2, IFNA21, IFNA4, IFNA5, IFNA6, IFNA7, IFNA8, IFNB1, IFNE, IFNW1, INHBC, INHBE, ITSN2, KCNAB2, KDR, KIF5A, KISS1, KIT, KLHL9, LANCL2, LAX1, LIAS, LNX1, LRRN2, MARCHF9, MBD6, MCMDC2, MDM2, MDM4, METTL1, MLLT3, MTAP, N4BP2, NBEAL1, NCOA1, NF1, NFASC, NMU, NOP58, NPHP4, NUP107, OS9, PAICS, PDCL2, PDGFRA, PIK3C2B, PIP4K2C, PLEKHA6, PPAT, PPP1R12B, PPP1R15B, PTEN, RAP1B, RBBP5, REN, RNF207, RPL22, RPL9, SCFD2, SDK1, SEC61G, SEPTIN14, SGK3, SLC35E3, SNRPE, SOX13, SRD5A3, SRP72, TMEM165, TMEM81, TNFRSF9, TSFM, TSPAN31, VOPP1, VSTM2A, WDR12, ZC3H11A, ZNF713

Column: pone.0004076.s023.xls-Complete_results-Unnamed_2
Caption: A total of 169 RRA were found using the 167 tumor samples (**Table S1**)  Low-entropy regions, including the normal CNV regions.(0.10 MB XLS)  Click here for additional data file
Genes (7): CDK4, CHD5, EGFR, MDM2, MDM4, NF1, PTEN

Column: pone.0004076.s023.xls-Important_regions-Unnamed_2
Caption: A total of 169 RRA were found using the 167 tumor samples (**Table S1**)  Low-entropy regions, including the normal CNV regions.(0.10 MB XLS)  Click here for additional data file
Genes (9): CDK4, CDKN2A, CDKN2C, CHD5, EGFR, MDM2, MDM4, NF1, PTEN
